Paper: PMC7019050
Gene lists read by software from the paper's tables and supplementary files (Rummagene). Names were converted to human gene symbols, whatever the organism studied; row order is not kept.

Column: DataSheet_1.docx-0-Exons
Caption: (For a detailed description of Methods, see **Supplementary Methods**)  Click here for additional data file
Genes (5): BRAF KIT KRAS NRAS PDGFRA

Column: DataSheet_1.docx-0-Hotspots
Caption: (For a detailed description of Methods, see **Supplementary Methods**)  Click here for additional data file
Genes (13): AKT1 ALK CTNNB1 ERBB3 ESR1 FOXL2 GNA11 GNAQ IDH1 IDH2 MET RAF1 RET
